Paper: PMC13696785
Source: Rummagene, which extracts columns of genes from supplementary tables. Genes are given as human symbols even where the study used another organism, and not in the table's order.

Column: ADVS-9999-e77638-s001.docx-1-Primer_name
Genes (12): ACO2, COXFA4, GAPDH, IL1B, IL6, MDH2, MT-ND1, NQO1, OGDH, PRDX3, SDHB, SOD2
